Paper: PMC12648534
Gene lists read by software from the paper's tables and supplementary files (Rummagene). Names were converted to human gene symbols, whatever the organism studied; row order is not kept.

Column: vzaf077_supplementary_data.xlsx-Supplementary_Table_10-Supplementary_Table_10_List_of_genes_mapped_to_lead_SNPs_of_significant_gut_microbial_taxa
Genes (77): KCNA5, AZIN2, RIMS3, ANO4, RAB3GAP1, SLC17A8, APP, SLC12A3, DRD4, P3H2, LCT, PMEPA1, CD34, UBXN4, R3HDM1, SCT, ACTR6, SCAMP5, EPHB1, MCM6, PHEX, LAMP5, MGAT5, NCKAP1L, TLR9, TMEM163, ANKS1B, ZRANB3, NR1H4, TCF4, SCARA5, LILRA4, NLRP7, CIB2, CCNT2, TIFAB, CXCR4, THSD7B, BLTP3B, UGCG, KCNK17, COBL, CCDC50, ASIP, SHD, ACMSD, KRT5, MAP3K19, CUX2, DNASE1L3, PTPRS, DARS1, CYP46A1, PALD1, ITM2C, PACSIN1, GAS2L3, RASD1, C12orf75, BCL11A, SCYL2, IRF8, MZB1, RUNX2, SH3BP4, TSPAN13, CYYR1, TPM2, SLC7A5, NRP1, TEX2, DEPDC4, IRF7, GARIN6, SLC35F3, KCNK10, GAS6

Column: vzaf077_supplementary_data.xlsx-Supplementary_Table_10-Unnamed_1
Genes (76): MZB1, CD34, RUNX2, CCDC50, R3HDM1, CCNT2, SHD, P3H2, CIB2, NCKAP1L, DRD4, MGAT5, IRF7, RIMS3, GAS2L3, THSD7B, CYYR1, KCNK10, TPM2, EPHB1, RASD1, SLC12A3, SCYL2, LAMP5, KCNK17, PTPRS, SLC17A8, TEX2, LCT, NRP1, DEPDC4, IRF8, COBL, ANO4, PACSIN1, MCM6, SCARA5, SCAMP5, GARIN6, TCF4, BLTP3B, SH3BP4, ANKS1B, MAP3K19, CXCR4, CUX2, PHEX, SLC35F3, UGCG, DNASE1L3, SCT, NR1H4, KCNA5, CYP46A1, ACMSD, TMEM163, SLC7A5, TLR9, PALD1, ASIP, LILRA4, NLRP7, TIFAB, RAB3GAP1, TSPAN13, ACTR6, ITM2C, BCL11A, ZRANB3, UBXN4, APP, PMEPA1, KRT5, DARS1, GAS6, C12orf75

Column: vzaf077_supplementary_data.xlsx-Supplementary_Table_10-Unnamed_8
Genes (77): CUX2, MZB1, TEX2, CYP46A1, IRF7, DEPDC4, TIFAB, DRD4, SH3BP4, SCT, NR1H4, COBL, PMEPA1, RIMS3, SLC7A5, PALD1, ANO4, SLC12A3, SCYL2, ACMSD, R3HDM1, PTPRS, RUNX2, MGAT5, KRT5, CIB2, THSD7B, KCNK17, CCNT2, PACSIN1, TPM2, EPHB1, P3H2, MCM6, CXCR4, TSPAN13, LCT, GAS6, DARS1, BLTP3B, IRF8, NLRP7, ITM2C, SLC17A8, SCAMP5, CCDC50, LAMP5, KCNK10, ANKS1B, CD34, NRP1, TMEM163, SLC35F3, CYYR1, GARIN6, FNDC3A, KCNA5, UBXN4, GAS2L3, C12orf75, RASD1, UGCG, DNASE1L3, ASIP, BCL11A, APP, RAB3GAP1, SHD, LILRA4, NCKAP1L, ZRANB3, MAP3K19, SCARA5, TCF4, TLR9, PHEX, ACTR6
